Paper: PMC4392600
Gene lists read by software from the paper's tables and supplementary files (Rummagene). Names were converted to human gene symbols, whatever the organism studied; row order is not kept.

Column: supp_dev.119271_DEV119271supp.pdf-2-Gene
Caption: Supplementary Material
Genes (16): TAGLN, ACTA2, ANXA8, PITX2, CNN1, HMBS, ISL1, MYH11, WT1, NKX2-5, CDH1, BNC1, TCF21, FOXF1, TBX18, UPK1B

Column: supp_dev.119271_DEV119271supp.pdf-3-VIM
Caption: Supplementary Material
Genes (9): CD34, POSTN, NOS3, ZEB1, NANOG, PDGFRA, OCLN, POU5F1, DDR2

Column: supp_dev.119271_DEV119271supp.pdf-4-Marker
Caption: Supplementary Material
Genes (11): TCF21, BNC1, NKX2-5, ISL1, CNN1, ACTA2, MYH11, WT1, DDR2, POSTN, TAGLN
